Paper: PMC5884776
Source: Rummagene, which extracts columns of genes from supplementary tables. Genes are given as human symbols even where the study used another organism, and not in the table's order.

Column: 41408_2018_Article_74.nxml--Variables
Caption: The frequent mutations with an incidence of >**1**  Mutation frequencies of 25 myeloid genesRAS signaling pathwayNRASKRASCBLReceptors/kinasesFLT3/ITDJAK2TranscriptionRUNX1GATA2DNA methylationIDH1IDH2DNMT3ATET2Chromatin modificationASXL1EZH2MLL/PTDRNA splicingU2AF1SRSF2SF3B1ZRSR2CohesinRAD21STAG1STAG2SMC1ASMC3OthersSETBP1TP53
Genes (10): ZRSR2, IDH2, RUNX1, EZH2, TET2, ASXL1, SRSF2, DNMT3A, TP53, CBL
